Source: Rummagene, which extracts columns of genes from supplementary tables. Genes are given as human symbols even where the study used another organism, and not in the table's order.

Genes (28): APOB ATAD2B CYRIA DDX1 GDF1 GEN1 HS1BP3 KCNS3 LAPTM4A LDAH MATN3 MFSD2B MSGN1 MYCN NBAS NT5C1B NT5C1B-RDH14 OSR1 PUM2 RAD51AP2 RDH14 RHOB SDC1 SMC6 TTC32 UBXN2A VSNL1 WDR35
Column: pone.0131211.s004.docx-0-Gene_symbol
Caption: cholestasis; a list of the Refseq genes in the 95% CI is shown in **S3 Table**  Refseq Genes in the Chromosome 2 Candidate Region.(DOCX)  Click here for additional data file

Paper: PMC4488338
